Gene lists read by software from the paper's tables and supplementary files (Rummagene). Names were converted to human gene symbols, whatever the organism studied; row order is not kept.

Genes (8): CCNB1, CEP55, KIF23, POLQ, E2F2, PBK, EZH2, CLSPN
Column: JCP-234-18837-s006.docx-0-mRNA
Caption: Supporting information  Click here for additional data file

Paper: PMC6618076
